Paper: PMC7052272
Gene lists read by software from the paper's tables and supplementary files (Rummagene). Names were converted to human gene symbols, whatever the organism studied; row order is not kept.

Column: 41416_2019_658_MOESM1_ESM.docx-0-Primer_name
Caption: normalised to β-actin for mRNA measurement. All the primers are listed in Supplementary Table **1**  Supplementary
Genes (21): ALDOA, CS, DNM1L, ENO2, FH, GAPDH, GPI, HK2, IDH1, IDH2, MDH2, MFF, MFN1, MFN2, OGDH, OPA1, PDP1, PFKFB2, PGAM2, SLC2A1, TWIST1
